Paper: PMC11143599 (part 1 of 4)
Gene lists read by software from the paper's tables and supplementary files (Rummagene). Names were converted to human gene symbols, whatever the organism studied; row order is not kept.

Column: 13059_2024_3260_MOESM2_ESM.xlsx-DEgenes_GROseq-Gene
Genes (1098): CSKMT, TMEM140, PER2, DCBLD2, CDC6, WDHD1, NECTIN1, TMEM106C, KCNK7, SH2D4B, TIFA, GGH, WDR12, PM20D2, DENND11, RPL12, SH3BP2, SLC25A19, L3MBTL3, ZNF69, GALNT14, COL27A1, SHMT1, EVI2B, LAMP5, RUMY4, ARSD, TARS1, UBE2S, FDPS, CENPE, NDE1, FADS1, SPI1, AP3D1, BIRC5, PDK1, CLSPN, CSRP2, PGAM1, HSD17B7, RPL18A, TMEM220, DYRK3, DDIT3, YPEL5, CCNL2, CASP8AP2, INCENP, NRN1, SPIDR, CDC45, ADGRA3, BACH2, DSCC1, IARS1, PEX5, JAK3, CENPF, SEC24D, HERPUD1, MXI1, RALGPS2, RBBP8, FAM185A, CLK1, MSH2, FBXO25, CDR2, TULP4, MTR, PCK2, RFC4, FAF1, STARD4, SLC1A4, ZNRF3, SSR4, NT5DC3, PPME1, G2E3, ANKRD36, TP53I11, SLC6A13, SENP6, TEC, OXCT1, MDN1, FOS, PSD3, SKA3, POLH, VAV1, MBLAC2, STAG3, PCBD2, CORO2B, CYP51A1, KNSTRN, CFAP36, RMND1, TRIM73, CALR, PRAG1, DNAJB2, SFXN1, ZNF704, SACK1D, ITGA6, MAP2K6, ZNF248, TMTC4, ZNF608, USP37, ATRNL1, TTLL5, FAM162A, CRK, ZSCAN31, PRKX, ZC4H2, MARCHF3, CARS1, STK10, ZSCAN25, MYBL1, PXK, TLE1, SPAG5, GPSM2, RAB1A, TNIP1, APAF1, USP4, FAM107B, PI4K2B, RELT, TRIQK, NRP1, CS, CYTIP, TOP6BL, ARHGEF9, ARSK, ZMAT1, RGS16, UNG, FBLN7, C8orf88, PRR11, CENPP, PAM, STAMBPL1, DENND5A, KLRK1, MUC22, CDCA8, GNA15, RRM1, L2HGDH, RRBP1, CDKN3, CALM2, FDXR, BRMS1L, SKA1, MNMIP1, ZNF367, PRIM2, HVCN1, PNO1, FBXO5, SRP19, ATP8B4, FAM117B, SLC36A4, UBALD2, CDC7, PFKFB4, BICD1, CLIP2, AARS1, DDB2, ABCF2, PPM1D, AMMECR1, RFC3, MFHAS1, TUBE1, ATP13A2, PLCB1, GCA, PAQR8, ZNF561, KLF16, VGLL4, FAABTP, SSU72, FANCC, MANEA, PTP4A1, EAF2, CD70, SH2B3, TTK, CCNG2, ASPA, TXNDC16, DZIP3, ISCU, SMIM3, WIPI1, GNB2, TMEM64, MDFIC, JAML, POFUT4, LAPTM5, FLNA, NCOA3, RFC5, MTBP, CSPG4, TST, DUSP16, FBXO39, VSIG10, KLRG1, ATXN2L, BCL3, UTP14A, UQCC2, SLC20A1, FBXO42, NIPAL2, SH2D6, DNA2, SETD1B, PIGA, YBX3, DNMT3B, SESN1, TBC1D32, MSMO1, CIC, RRM2, KIF23, HJURP, NOP2, BRIP1, AKR1A1, GALNT6, DHRS4L2, XPC, ISG20, STX5, DDX11, DCP1B, EVI2A, CRISPLD1, ARHGAP18, RRP12, ANKRA2, TRAF3, CHRNA5, COCH, CYBRD1, NARS1, NREP, MEIS2, IFNGR2, LUC7L, GKAP1, PLK1, BLM, TMT1A, SPC25, ZNF79, NT5M, HHIPL1, LIMK2, CD69, APLF, KIF18A, CDCA7L, SMYD3, PSMG1, CREBRF, TPGS2, DUT, ANKRD37, NAB1, CFLAR, MCM2, ASS1, ZNF598, PIGX, POLR2H, KIAA1958, BRCA2, KLHL22, FANCL, NEK2, ARHGAP15, WDR1, CKAP2, TCAF2, MANBA, PLEKHO2, MIDN, BCL6, CD74, GOLGA3, NPHP3, SEC14L1, NEIL3, KIF11, PITPNA, UTP4, CYRIA, SCRIB, SFI1, TMBIM4, CEP164, B4GALT6, SC5D, N4BP3, AHDC1, HMGCS1, PRKD3, PBK, LMO4, PRCP, DHFR, ALDOA, ARHGAP11B, MICALL1, TPD52, TNFSF4, ZNF385A, PSIP1, ZNF707, CIT, SPA17, TMEM120B, MGRN1, RNF175, MCMBP, ATAD3B, ANKRD33B, PARP16, GMCL1, FLVCR1, SUSD6, ARHGAP19, WDR76, SYDE2, MED31, DDX21, IKZF2, SLC1A5, FYN, PPFIA4, AURKB, BORA, CCDC149, CDCA3, DEPDC1, HLA-A, LMO2, RAP1GAP2, POLR3G, ACO1, TOP2A, RBBP7, AEN, HYOU1, WDR4, PLIN3, AMOTL1, P2RY8, SFMBT2, CTSH, PLTP, CAD, MICU1, ESCO2, RPLP2, CAST, FOSL1, GEMIN5, EIF4H, COXFA4L2, TNFAIP8, TMEM170B, POLA1, SQLE, DEPDC1B, HMGCR, MLLT1, SH2D2A, LRRC1, APOBEC3H, ITSN1, DIAPH3, SERINC2, FAR2, C1GALT1, MYBBP1A, TFAP2C, PTPN7, VARS1, PRKD2, KBTBD3, OSBPL1A, AKT1, STXBP2, LRRC69, RAD51AP1, DHRS2, DDX31, ABHD2, CAPSL, SLC7A11, ARL6IP1, CDC25C, SKP2, PHGDH, PDCD4, ENTPD5, KDM6B, P4HA2, TUBA8, CTDSPL, ZFP90, ACER2, SLF1, OSBPL3, COQ10B, MYBL2, EFNB2, PLAUR, MCRIP2, SLC15A2, HELLS, NFKBID, TENT5C, ST6GALNAC6, PHOSPHO2-KLHL23, CLIC4, INSIG1, KNL1, CPEB4, POLD3, TOMM40, STK40, ASAP1, FAM217B, CCL28, MYO5C, ORC1, MACIR, MAP2K1, CALML6, SGCE, NCLN, DNMT3A, ANLN, BAX, KCNK12, SH3YL1, KDM4C, PASK, NEIL2, ZBTB7A, MCM10, FDFT1, CENPA, ZMPSTE24, EIF4A1, RHOU, LTA4H, CDCA2, ZNF292, RABGAP1L, GPT2, ADAM22, ARL6IP6, VWCE, UPF1, RBM5, BCL2L11, TNK2, IL21R, ZNF160, BUB1B-PAK6, TRERF1, LGALS1, NCKIPSD, TRIM16, NUF2, RNF24, PRPS2, RIDA, RRM2B, MLKL, GBE1, LRPAP1, PARD3, DTL, PAXIP1, AKT3, PLK2, ZNF395, MEGF6, KIF4A, ATF3, ECT2, ZAP70, MCM5, RUMY3, KDM4B, PHLDA3, SCAPER, ATF5, RRAGD, GOLIM4, PLEKHA2, SLC2A3, HDAC9, SERPINE1, C2orf92, CDC14A, HK2, SIMC1, EIF3K, ARHGAP23, CCNG1, ZNF461, QTMAN, IQGAP3, MTMR1, MPHOSPH8, FBXO43, SPICE1, EDEM1, OPN3, FTH1, PGM1, ATAD5, SPRY4, SLC16A3, KIAA1549, RPS27L, CCNB2, CEP78, CPNE3, JPT1, CHAC1, RCC2, LRRCC1, EDA2R, RAD54L, RAC2, PAK1, CKS2, ANKRD26, MCUB, PPRC1, UBIAD1, SEMA4C, AIRIM, C1QTNF3, SLC3A2, P4HA1, INPP5A, DRAM1, GPR18, MGAT5, PLXNA1, TTYH3, CD44, TIPIN, TACC3, CHEK1, FZR1, BLTP1, GMNN, XRCC2, ANO6, INSIG2, CDC25A, STAT3, DMXL2, CTH, XPOT, GAS2L3, TMSB10, RAVER2, RANBP1, USP22, MTHFD1L, KDM3A, PPP6R2, CHD1L, TROAP, RUMY2, HK1, CBLB, ZGRF1, SHANK1, SUPT16H, NDC80, PIF1, CENPK, LAT2, MAP1LC3B, CYP2U1, C17orf67, NAAA, ARHGAP4, TNFAIP3, KLHL24, TCEA1, HLA-B, JPH1, RNASET2, STOM, HIBADH, RASGRP1, PMAIP1, USP28, NUDT21, BNIP3L, GRIN2C, TM6SF1, TXLNA, PLXNB2, RHOQ, DHCR24, PLAG1, KIF18B, GTSE1, SH2D3C, CKAP2L, LGALS8, ACSS2, ERO1A, ARMC6, SLC44A1, NCOA7, PRIM1, FAM111B, CDC50A, TTC9C, PIMREG, RALGDS, TRMT9B, CYLD, MXD3, NCOR2, IRF4, TMEM71, LRP11, PDE3B, SLC18B1, BHLHE40, SUN2, CAMKMT, FAM149B1, RAD54B, SLC7A6, IMMP2L, LYRM7, FAM161A, CALML4, FBXO22, C9orf72, TNFRSF10B, TMEM259, PALM2AKAP2, MSH6, RALB, CLCN7, CDKN1A, TFDP2, RUMY1, LANCL1, PDE4DIP, BLOC1S2, DHCR7, CENPH, ACTA2, MAP3K8, KLF6, REV3L, NPAT, TXNIP, CENPI, BTBD19, ALPK1, RPS6KA5, XYLB, CHD3, TSTD2, DYM, GADD45A, DGKZ, ASCC3, ERLIN1, CEP70, MRE11, PUS7L, ATM, EIF1, PPARGC1B, RNF19B, MMD, PHTF2, KPNA2, FZD3, ABCB4, TP53I3, SLAMF1, TRIM22, SFXN5, H2BC18, LRRC2, CXXC5, ZSCAN4, KIF20A, VLDLR, TSEN15, SLBP, SPATA33, ADGRE2, TMC6, CD40, MGST3, SEMA4B, TMEM135, SLC7A5, SYTL1, ZMAT3, STK17A, ZFP36L1, GAPDH, PAICS, C1orf21, SLC35G1, ABCC4, SLC25A33, MKI67, KHDC1, B2M, PUS7, LSS, SCCPDH, HMGA1, TBC1D5, TK2, IDH1, TIGAR, ZHX3, F11R, RPL3, CLCN2, AHI1, FHL1, TGIF1, KDM4A, MYO1B, NFIL3, ZBTB20, ADD3, ANKRD16, SAR1B, PLK3, MCTP2, RELB, MFSD12, TNFRSF10D, SNTB1, RPS5, ZNF221, NOTCH1, HBEGF, RIPOR2, NFKB2, PRC1, RGS19, GPR155, YARS1, N4BP2L1, RANGAP1, MAP4K4, TGFBRAP1, NCKAP5, KCNJ16, LBH, POLE2, LNPK, RLF, KMT5B, TMEM97, GLO1, HMGB3, PKIA, E2F8, METTL4, MOB3A, CHAF1B, HNRNPAB, CENPN, OXR1, ZC3HAV1L, UBE2J2, PLA2G12A, SBF1, FUCA1, UBE2E2, PDK3, LONP1, ARRDC4, MAN2A2, GAL3ST4, GK, RNF44, RAG2, NUP210, PJA2, HBP1, RACGAP1, CHST10, RAD51, PPM1K, SESN2, RLIG1, MDM2, PGK1, CRTC1, GINS2, ANKRD36B, MCM6, BOP1, DNHD1, MTHFD2, TNRC18, RCSD1, TTI1, ZNF318, CLEC16A, BUB1, NOL4L, BTG2, DONSON, DLGAP5, HPSE, C4orf54, HIPK2, RNF187, EEF2, MORN1, ZNF337, E2F1, UHRF1, PPP1R16B, PNRC1, FAS, L3MBTL2, XBP1, MCM3, PFKP, NTPCR, ITGAV, PAFAH2, CEP152, JAM2, PTPN6, CCNE2, GOT1, GID4, H3-7, SESN3, ARHGAP12, SEPTIN9, RCL1, RAB8B, ZNF850, CDS2, FANCI, MRPL53, DHODH, INKA2, TYRO3, ENO1, PSRC1, DDIT4, SLC38A12, WARS1, YPEL3, PXMP2, LDHA, LRRC58, SCD, CDKAL1, RAB20, CSK, SVIP, SLA, MID1IP1, NUDT6, THEM6, RPS19, CHD4, REXO5, RIMS3, ORC3, NR4A2, TRABD, PIK3IP1, PSAT1, ADCY3, SRA1, SKIL, E2F4, GINS1, VASP, XAF1, MYH9, GOLGA1, BEND5, TRIB3, OSBPL2, TRIM8, HSPA9, ALDH1L2, GFOD1, YTHDF1, BBC3, C2orf42, STS, HMMR, PWP2, ALKBH5, SERGEF, ANKH, BBS2, SYNE2, GNB1, SLC19A1, TPX2, ACAT2, EXO1, OGFRL1, MASTL, UBE2G2, CCPG1, UBE2H, SH3GL1, ADCK2, RADX, RPS6KA1, PLXNC1, UAP1L1, SAMTOR, SLC2A1, SLC9B2, SPIB, CCDC28A, MBOAT1, EEF1D, MMS22L, CYFIP2, MAP3K20, PTTG1, LAMP1, TASL, NUSAP1, CENPU, ISL2, MRC2, PUS1, CCNB1, FANCA, MNS1, STC2, TMEM192, DPYSL2, IMPA2, RAPGEF5, PPP1R9B, NDUFAF3, NFKBIZ, ANKRD11, CTNNAL1, PAG1, ELL2, CEACAM21, GPR132, PPP1R10, KIF2C, DIAPH2, FNIP2, CCNE1, AP1B1, ARK2C, SGO2, BCKDHB, EIF4EBP1, FAM110A, MCM4, MKNK2, ALDH3A2, H2BC5, LDLRAP1, PLA2G4A, TCAF1, PPARD, IFT25, SLC7A1, NBPF1, KNTC1, ASPM, NUDT7, PDZD7, PLAC8, PPP1R15A, TTBK2, KIFC1, LMNB2, BUB1B, TMEM267, RHBDD1, MTHFD1, LRRC20, FERMT3, ST7, TUBB4B, SEC61A1, PEX3, GCSAM, DHRS4, PCLAF, MCM8, RNF13, RABEPK, AURKA, GPI, MYO19, KIF14, HNRNPL, SPDL1, MARK2, VEGFA, CD274, AGA, MAST2, NME1-NME2, KIF21B, TAF13, AKIRIN1, CAMK1D, PLEKHM2, CD83, SLC25A24, AK4, KLHL23, STK25, POGLUT3, RTKN2, PYROXD1, SHMT2, IGFBP2, EIF2S2, TBC1D30, LRBA, P4HB, ANKRD36C, CERS6, TP53INP1, IP6K2, CEP55, AUTS2, NCAPG2, PDSS1, CDC20, S100A10, CCNF, ARL6IP5, NDUFAF6, CCDC90B, NHSL1, ESPL1, JDP2, SLC38A2, CENPQ, PPP1R18

Column: 13059_2024_3260_MOESM3_ESM.xlsx-heatmap_cluster_genes_PathwayEn-Gene
Genes (2462): COX7C, PDXK, SRPK1, FAM216A, BTG3, GATAD1, RTF2, GNL2, RCSD1, FBXW4, CDK6, ZBED3, KPNA2, CACNA2D4, CNOT9, TFRC, NBPF10, MRPS6, CLSPN, USP48, TMEM70, HNRNPUL1, ZC3H6, CENPU, TMEM222, UBE2I, PPM1G, PPP6C, GRSF1, URM1, GART, KIF15, GOPC, CCDC50, TRA2B, SCCPDH, ANK1, PSMB9, DRG2, TMEM165, SLC22A16, POLR2J3, STRAP, NASP, BTG1, ERGIC2, LYPLA2, DDX52, PSMD11, SLC38A1, GSS, ECM1, DNM1L, CALR, TBC1D5, RWDD2B, RPS5, GTF2E2, RTF1, SEPTIN7, TMEM219, UBAP2, RPS15A, HOXA10, IRF2BP2, NOL12, MXD3, SNRPG, SKP1, COMMD3, ITM2B, LAMP1, ZMAT3, FBXO22, IRAG2, SLC39A4, NONO, GPATCH2, SLC2A4RG, PDIA3, TMEM203, FASTK, CYCS, PEF1, NSL1, LMAN2L, IFT57, TFEB, WDR43, TAPT1, PAK1IP1, EBF1, PSMC4, TERF1, SHLD1, BSG, GNB2, NDUFS5, NDC80, ATP6V0E2, SDHB, DEPDC1B, MTO1, CHCHD7, EEA1, PPP4R2, ZFTRAF1, LMO2, LENG1, SAFB2, DZIP3, GOSR1, AKIRIN1, KRCC1, AEBP1, NDUFC2, CCDC174, GCC2, CDV3, PSMC2, MAP3K8, CAPZA2, PM20D2, UTP11, BCAT1, MED13L, SKA3, BLOC1S6, ACTL6A, CNPY3, MAP4K4, MRPS11, CYB561A3, KLHL23, MIB2, UBL4A, NR2F6, NSUN5, SELENOH, PPM1D, ZNF267, BCL7A, CDK2AP2, GGPS1, SERTAD1, PCNA, CENPF, IDH2, NDUFB9, TMEM179B, MKI67, ZNF253, CLK3, GRK6, TRMO, LAMTOR2, UNC93B1, BBIP1, CHRAC1, CYB5B, PHF20L1, RPL11, MGMT, GPATCH4, MYC, GPX1, HCFC1R1, RPL9, IKBIP, ATAD5, AGPAT2, VPS36, LTAP1, MTHFD2, EWSR1, SMARCC1, MTG2, RNF19B, VCP, PNRC1, SYNCRIP, LLPH, TUBB2A, CUEDC2, PCMTD1, SMC1A, SH3GLB2, ZBED11, TOP1MT, NHP2, MANF, IARS1, MRPL21, E2F2, RPL32, NUSAP1, RBX1, COPZ1, HSP90AA1, FOSL1, HDGF, EIF3K, LDHA, MAGOHB, TMX1, CSRP1, RPS24, SLC38A2, APOBEC3C, C8orf76, COPE, ADSS2, ARID4B, CCDC28B, MRPL17, COX8A, RPAP2, ERCC4, MTLN, SMC5, SUPT4H1, MED6, MRPL19, GADD45B, PITPNC1, BRCA1, HAUS1, TMA16, CELF1, CENPM, BUB1B, HPRT1, COA6, UQCRFS1, NFYB, RPS8, DDAH2, KAT6A, EVA1B, ZNF655, BDP1, HMGN1, COX5B, DDX39B, TAOK3, CHCHD5, OSTC, CKAP2L, JUND, PDAP1, MT2A, FBXL6, RAN, LEPROTL1, RPL37A, CPEB4, PCNX2, ZNF593, MZT1, PSMD4, SMARCA5, NOL7, CPNE8, MT1G, ZEB2, MRPS18A, PPHLN1, DERA, EP300, PTDSS1, CNOT4, VAMP8, MYLIP, HNRNPM, PTTG1, PBK, LSM14A, CHD1, PPP1R15A, TSC22D1, IFRD1, HSCB, REL, C8orf82, MCRIP2, ARL8A, PDGFA, SEPTIN6, RPL34, HNRNPL, MDK, UPF3B, RFC2, PMPCB, GINS2, SSB, PSMB6, CSDE1, FAM89B, SUGT1, EEF1B2, IPO5, LRRC59, DPF2, TPX2, EPRS1, TP53I13, SLC35A2, NFE2L2, ANP32B, TFPT, LDHB, FUBP1, TCOF1, RHOG, PPIH, TM7SF3, NFKB1, BLK, TXNL4A, COQ10B, SEC61B, COX14, LONRF1, CIRSR, CPNE1, ATP1B3, PABPN1, RBM18, TCF3, SMG6, NDUFAB1, VKORC1, RPS26, CDCA7, CCDC66, ZNF37A, S100A4, TOMM20, LSM1, KRIT1, CD99, TXNDC9, PHACTR4, ZNF22, CHST11, KIF11, NDUFV3, H1-4, ZCRB1, MRPL22, PLK1, SSR3, SUCLG1, URI1, EBAG9, THOC7, UFD1, WAPL, RAD51C, TRIAP1, CMC2, HP1BP3, NSMCE1, TMEM248, HDDC2, UBR7, SRSF7, INTS10, SRP19, NDUFA8, SKA2, SMIM26, DNAJC19, SSU72, RIT1, SPART, NDUFB5, PAK2, TMEM256, VPS25, TCP1, MRPL51, PDE7A, PPP4R3A, PSMA3, MED4, ZNF622, TAGLN2, ROCK1, UBXN1, CWC25, MDFI, SBF2, VDAC1, KIF14, PPP1R7, TBL1XR1, RPL26L1, RABL6, RILPL1, ING3, IK, DPP7, PDCD10, APEX1, PAFAH1B3, FANCI, USF2, HIGD2A, IMP4, PSAT1, CASP7, SRSF3, SLC7A6OS, ARHGAP11A, SSR1, NIFK, RIOK3, UBFD1, LSM3, HNRNPA1, MINDY2, ANXA6, HBEGF, LGALS3BP, PSMD7, PIMREG, CALM2, FERMT3, UBR1, DCAF15, G2E3, GRN, ZNHIT1, LYSMD2, PSMD1, CHCHD10, PSMD8, CST7, SARNP, RHBDD2, CENPA, ZC3H8, SAP30BP, ITPA, H3C8, PLGRKT, TNFRSF4, MICOS13, YBX3, HDAC1, NACA, RPL35A, FAM133B, HERPUD1, BIRC5, FBRSL1, PCK2, MRPS7, PGP, SLC7A6, ACTB, MPP1, MYSM1, PNO1, KMT5B, MAGED2, ARMC10, CRELD2, ECT2, RPS21, CCT4, BPTF, CCNB1, LTV1, ZNF273, CAT, OSER1, COX6A1, UFL1, SIVA1, DCTPP1, KHDRBS1, RPL7L1, KNSTRN, YIPF4, ACAA2, PLA2G4C, UBE2V2, UBE2A, MTA1, FBXW7, CFL1, VDAC2, CASP8AP2, NDUFB3, HSD17B7, C9orf85, FADS1, DNAJB11, PTMA, MTERF4, KIF4A, TRAF4, FAIM, FNTA, AURKB, TENT5A, CHMP2A, CLTA, EIF2AK4, MIIP, CD70, ZNF326, GPI, ABRAXAS2, MTIF3, ENY2, TMEM126A, METTL23, SAR1A, OGFRL1, PITPNA, MED19, LTO1, GLTP, PTBP3, RPL8, CYB5A, RHOA, JTB, SRPRB, MVD, PPIE, P4HA1, CYFIP1, ABT1, VDAC3, ZBED5, PHAX, DDX50, PPP1R8, DGKZ, PRPF38B, SEC62, PPM1K, TIGAR, IFT43, TBCA, H4C3, ELF1, GGH, ATP6V0B, DDX17, MRPL39, CLINT1, ARPC1A, NME4, MORF4L2, CDKN2C, UQCR10, ELOC, LYL1, TNIP1, VBP1, KPNA3, COMMD1, PXK, HMGB1, TTC3, REEP3, RAB5C, BUB3, ABRACL, RPL23, MCM7, RAG2, PIN1, AP2S1, FDFT1, ATP5F1C, RELB, UFM1, DMAC2, CENPK, MXRA7, TMEM131, PSIP1, CPEB2, PPP2R2A, POLA2, UQCC3, DPM2, TWIST1, CCND3, HINT1, PFN1, NT5C, RPL39, UBB, SPTBN1, MAD2L1, EIF2S1, AP3S1, TAPBP, BTF3, SP2, MRPL10, IDH3A, MRPL54, MSRB2, CHKA, ZNF195, PRC1, ANP32E, PGD, POLR1D, OXA1L, MRPS10, SIPA1, CPSF2, UHMK1, CAMTA1, PHYHD1, RUVBL2, TMEM170A, KIF5B, TIMCC, HRAS, ECI2, NDUFB11, QTRT1, CCNB2, KEL, MGST3, PAX5, ARFGAP2, DNTTIP1, GMCL1, NCOR2, ANP32A, RBM26, LCN8, MOSPD1, STMN1, RCC1, CYBA, HNRNPD, USP1, HNRNPDL, CDC5L, TNFRSF10D, DNAJC21, SFT2D1, ATF3, HDAC2, SLC7A5, TSC22D3, RBBP6, SINHCAF, WHAMM, NTHL1, SOX7, PSMD14, BIN3, KIF2A, PJA2, C11orf58, TOX4, PNN, NUDT15, SEC61A1, SLAIN1, DRAP1, TMEM259, ADIPOR1, MRPS31, DUT, C18orf21, PRKACA, NDUFA13, AKAP1, CCDC18, NDUFS7, TNFSF4, CYC1, GPKOW, CCNL1, MRPL58, NAA38, USE1, RIOK1, VPS37B, NOL8, ACBD6, AEN, VPREB1, C21orf58, EIF3J, KPNA1, EEF2, PTP4A2, UCP2, SNRPE, UBC, SEC31A, RRP7A, ZNRF1, VLDLR, WBP4, PANK2, ACADM, CHMP3, SCFD1, RPS14, MSMO1, RPL18, FAM204A, C1QBP, ARFRP1, N4BP2L2, KTN1, NUDT16L1, PSMG1, TMEM167A, LY6E, OGA, BAZ1B, TOP2B, MDM2, TNPO1, DHX36, HMGCS1, TAF10, DERL2, IL2RG, POLR2L, SAR1B, TIMM50, NOP58, DEK, PUS7, MRPS26, C6orf62, TMSB15A, PSMC5, DHCR24, EFNB1, SULF2, ANXA2, SEPTIN9, IP6K2, EIF3H, TP53INP1, CRK, ATP6V0D1, YEATS4, MARCHF5, CCT6A, HSPA8, CTSC, MYNN, CDC123, CD44, RAE1, CBX3, PPA1, PCBD1, KDELR2, EEF1E1, BORCS7, GLRX3, BDH1, HELZ, BZW1, ARK2N, FHL1, RYBP, PPIB, TROAP, HDIP1, ALG5, ARPP21, RASGRP2, COG4, EMC9, TTF2, CSRP2, FAM120A, SFPQ, MZT2B, UBE2L3, ASPM, BTK, ABCF1, CD40, RPL10, RHEB, NIPBL, IFT20, RNASEH2B, CCNF, BCAS2, CERS5, UBTF, REEP5, GSPT1, EBPL, KRAS, PHB2, TSC22D4, HMGCR, RHOBTB3, H2AZ1, CDC40, DNAJB12, ZNF430, CRTAP, COX7A2, CSE1L, UQCRC1, NPM1, NAP1L1, ZNF708, NUDCD1, HSDL2, YPEL5, MCAT, RSBN1L, SLBP, NCAPH, PTK2B, RSF1, CLPTM1L, SRSF2, FDPS, ARFIP2, PRDX4, RPL21, RIC1, QPRT, MESD, LMO4, CUL3, EPM2AIP1, CYSTM1, PTBP1, MTREX, DEDD2, PLCD3, IRF2, LIMD2, WAS, SET, NSRP1, ANAPC16, SNX17, SUPT6H, ARID5A, BABAM1, MRPS12, NUF2, ANAPC5, CKLF, ACP1, PLEKHO1, ERGIC3, TMEM68, SNRPA1, RABAC1, CDC26, TMEM50A, TATDN1, GLRX5, IGFBP2, SCAF11, ZNF638, PDCD11, FAF2, MDC1, MRPS30, AURKA, SCD, ORC6, MRPL13, FADS2, NDUFC1, PLAUR, BAX, TAF15, ZFAND5, ZC3H12C, PCID2, CACYBP, CCNG1, ACAP1, RPN2, RFXANK, COX11, RPL19, HNRNPH3, ABHD4, HES6, UBE2M, SESN2, CCNY, LAT2, PMAIP1, ALAS1, HPS4, DEPDC1, ADISSP, PKIG, PTEN, APTX, OCIAD1, RPL17, CSTF3, ASPA, ATP6V1B2, MCM6, COL27A1, UBE3A, RPS2, SRSF9, HSD17B12, BOLA3, ARLN, VEGFB, MCL1, HPF1, ABRAXAS1, TANK, PRSS12, RPS27, PFKP, INKA1, ACLY, IFITM2, STX18, ATP5F1B, GAPDH, H2BC12, DDX3X, RAB5A, CCDC12, SRGAP3, MTMR6, GSTP1, CDCA2, CRYZL1, CSNK2A1, IL4I1, ADA, PSMB5, ATXN3, KCTD20, SSR2, ARMC1, TAF11, TOMM40, NUMA1, STAG2, UBE2S, THOC2, RP9, SPN, LARP1, CYTH1, EXOSC9, DDIT3, PRPF40A, WDR82, NDUFAF5, GET3, MRPS18C, EXOSC3, VKORC1L1, PPIG, TLE5, CLMB, CIRBP, TMED9, SRSF1, MYDGF, ANKRD37, ITGB1BP1, MRPL20, SRM, AKR1A1, DCTN5, MED13, NRN1, RPL12, TRIR, EI24, NOSIP, TCTN1, TOR1A, LARS1, SYNGR2, TMEM14C, PSME1, CEP85L, COQ9, SUGP1, ADH5, POLR1G, TMSB15B, VAPA, ZWINT, PIDD1, TACC1, TCERG1, ATP5PO, TAP1, ARL14EP, SSR4, SLTM, HOXA9, IDI1, CEP290, TALDO1, ATG4D, TRIP11, SCAND1, DCPH1, RPS25, MR1, HTRA3, RAB5IF, SELENOF, MELK, TRIM28, BST2, CDK1, PBRM1, BRF2, HACD3, RBM8A, GSTO1, USP8, MORC4, NARS1, MRTO4, CD79B, METTL5, MID1IP1, AKAP8L, ARCN1, XPC, YLPM1, RACGAP1, C15orf61, SF3B6, PPAN, BANF1, ALDOA, DDX49, POLH, CD81, SMS, DNAJB2, BAG1, KIF20A, CENPH, ELOVL5, JMJD1C, ASCC3, UFC1, RALY, SLC25A33, TAF13, SNRNP27, TTC14, RPAIN, INKA2, SRSF8, CHI3L2, SELENOS, TEX264, CARS2, TRIT1, SLC25A5, PSMC3IP, RPL36A, SUSD3, RPLP2, DECR1, AHSA1, DUSP1, CFAP97, METAP2, NDUFS8, EIF3E, PPP1R14B, USP14, EIF2AK2, PPP2R5E, CDKN3, EIF4B, LUC7L3, GLRX, RUSF1, SRP68, C1orf50, SOCS4, SRA1, ERP29, N4BP2, S100A10, DNAJC1, ATP5IF1, NUP107, PRP4K, GALNT2, HLTF, PCLAF, ACBD3, MRFAP1, ZCCHC10, PPP1CB, UTP23, C19orf25, PYURF, KRT10, RPL14, HSP90AB1, HNRNPR, EIF2S2, M6PR, SSBP2, CYLD, HIKESHI, STAG1, LBR, SENP1, KHSRP, NSF, TRIM24, KIF23, TMEM39A, NOP14, PUF60, YWHAH, UQCC1, CCNA2, RCCD1, STT3B, FDXR, ARID3A, MRPL11, CUX1, SUMO3, TMEM60, PER2, HSPA4, GTPBP4, CD96, TAMALIN, DCP1B, C21orf91, SDHD, TMEM14A, HSD17B10, GALNT1, CDK14, UBE2T, BRD2, SMG9, CHMP5, USP13, CARHSP1, COX6C, DDB2, HNRNPAB, EXOSC7, ZNF574, ACTR10, CCDC57, DR1, PPP2R5C, CMSS1, MACO1, TBC1D7, SNX2, EVI2B, NDUFA5, OTUB1, GTF2B, HCCS, PGF, FUCA1, EBP, ZFHX3, PARP1, TMEM97, RBBP4, TMED2, CGGBP1, RPS29, RPS16, ANKLE1, NEXN, TYMS, BRI3BP, SSRP1, ETFRF1, FSAF1, FTH1, CCAR1, OPTN, PSMB1, AKR1B1, TOPBP1, WDR33, PRPF38A, SF1, PTPRR, CCT5, NDUFA6, ANAPC7, GALK1, SLC3A2, CHD4, ATP5PF, TMEM243, CYGB, SHISA5, SMAD9, HEXIM1, NELFE, NDUFB7, TSSC4, BUD31, AGPAT5, IL32, ASXL1, STX12, NFKBIB, ANKRD12, MBD2, PSMF1, C12orf57, CCNDBP1, PAIP2, ZFR, MRPS35, ODC1, SNRNP70, DNAL4, TP53RK, ANTKMT, LAPTM5, RBM42, PTPRE, SESN1, SUPT16H, WDR73, FCGRT, RPL3, EXOSC1, DBN1, CCDC186, RPS27L, SNF8, TUBA1B, ETS2, NR3C1, RPL41, VMA12, CIAPIN1, THRAP3, PFDN5, EIF2A, ARPC1B, MED30, NOP10, RBBP7, TRIM22, DRAM1, SNRNP25, CREB3, CUTA, SDF2L1, IGBP1, SMARCA4, PNPLA2, GTF2IRD2, RFC4, EGFL7, NDUFAF8, CD22, YJU2, CMAS, TMED10, IMPDH1, GRK2, STRBP, FUS, SPPL2A, ESF1, SLC1A5, EDF1, PRKX, PPDPF, CNOT7, HMGB2, CHEK1, YRDC, DBF4, MIS18BP1, PRODH, AARS1, EXOSC5, CYFIP2, MAP7D3, PDS5A, ZNF385A, TFDP1, VAPB, CD74, PCNP, PSMB4, SCAMP2, RPS11, RCL1, SBNO1, NECTIN4, POLDIP3, MCEE, TYW5, PSMC6, ARF4, COPS6, NUDCD2, LSM4, ANKRA2, RNPS1, CKAP5, CYRIA, MCTS1, VRK1, EMC6, MZT2A, PRPSAP1, GLG1, BRIX1, GINS4, MITD1, NCAPD2, PRKAB1, PRKRA, SLX9, OGFOD1, RRM2B, MSN, RRM1, GTF3A, GCSH, KDM5A, BSDC1, ATP5MC3, NAA20, PCM1, UHRF1, RFLNB, COPS5, S100A11, HSPA5, GDAP1, ADNP, FLT3, STK17A, PPP1R2, SRPK2, GOLGB1, MOB4, FAM13C, UXS1, UTP6, C12orf75, MTRFR, ZNF563, TFG, MEAF6, BCAS4, ARL2, SIGMAR1, IARS2, MCUB, AP3D1, NKG7, NSD1, PABPC4, RPL36AL, SYT1, SON, SUSD6, PSMA4, TAF3, CROT, XRCC6, TXNIP, KRR1, SNX5, CCT3, RFC5, TP53I11, DYNC1LI1, RPS3, MT1X, THOC6, COX19, KCTD5, SPC25, AHCY, TPM4, METTL26, GPAA1, EMC7, ERICH1, HERC5, DALRD3, USP34, ANAPC11, ETFA, SOD2, HMG20B, DCAF13, RPL24, SS18L2, CCNK, UBE2K, POMP, ZBTB10, DHRS7B, PAPOLA, NOLC1, MRPS18B, SIRT6, ADRM1, SH2D2A, TLE4, RAP1A, GXYLT1, MSI2, UGP2, PUM3, SYF2, KNOP1, COA8, ARPP19, PCYT1A, LBH, NADSYN1, SNX11, SMARCC2, GAMT, PAICS, IFIH1, RSRC2, SCNM1, CDIP1, NUDT3, SEH1L, ZNF675, PTPRA, C14orf119, ARL6IP1, FARSA, MTCH1, ZNF292, WBP2, ENDOG, SDHA, LGALS1, PSMB3, MAP2K3, YPEL3, PRKRIP1, UBE2H, PEBP1, FAM91A1, VWCE, FAM111A, PAN3, BRD7, PPP2CA, RPS6KA1, NSD2, NREP, DBI, PRKDC, RNH1, PDHA1, RPL29, ATRNL1, RPF1, SWAP70, PQBP1, MPZL1, TOP1, HSPE1, RBM38, OXLD1, GAL3ST4, UBA2, ZMYND8, EIF3G, GUK1, CHTF8, NUP58, MRPL49, XPOT, ZBTB17, GAK, TERF2IP, KCNK12, RBPJ, CCDC25, ARL5A, CSK, TSR2, CKS1B, CSNK1G1, MGST2, SGO1, LSM6, DARS1, HMGB3, UBAP2L, ERG28, SOCS2, FIP1L1, ATP5F1D, PRXL2A, TRAPPC6B, NXT1, PTPN6, IMP3, CHD9, TNFRSF10B, CCDC43, TTK, PSME2, CHCHD3, KRABD5, GTSE1, YWHAG, IRF7, CD63, IMMP1L, SUN2, COPS8, DENR, NINJ1, TIMM22, BAK1, LMAN1, MYL6B, NOTCH1, MED10, ZKSCAN1, YWHAB, NOL11, CTDNEP1, NUP62, PSMD13, MRPL42, ELAVL1, ARHGAP45, TYW3, NKAP, MIS18A, TRAF3, UQCRC2, PCYT2, RWDD1, NUDT4, EZH2, MAD2L1BP, BBC3, PDIA6, HJURP, DNMT1, APLP2, SNW1, SEC22B, CCL4, PLIN3, PTS, RBM17, KNL1, GNAI3, NUCB2, ARF5, ZRSR2, WDR83OS, UBXN11, TIPRL, UTP18, CASP3, KIF22, EMG1, NCBP2, TUG1, DCTN6, ZNF451, ELOB, RBM5, SURF1, TKT, FOXM1, CCT8, VAMP2, TMEM59, PYCR1, CSNK2B, RER1, UBE2J2, ARPC5, SPRTN, EMB, TNF, SELENOK, PDLIM7, BCL6, JAGN1, SERP1, CD48, PSRC1, RBFA, UBXN4, TPI1, MTCH2, TMSB10, RPL27A, ENDOV, TP53I3, MRPL57, HMMR, COTL1, ZNF85, BET1, HNRNPA0, ABHD15, TSLIG1, EPC1, HSPA1B, PWWP2A, NDUFS4, SNRPF, UBE2C, ZNF32, SOCS1, SUMO2, MRPL40, SHMT2, U2SURP, CKAP2, FBRS, PMF1, H3-3B, CDKN1A, CXCR4, UBE2R2, PDCD5, FAM32A, SPTSSA, CLIC1, ACTA2, BTBD6, FXN, CENPC, SRP72, CENPE, ID3, TMEM128, H1-5, REV3L, APOBEC3H, TMEM230, CUL5, SRRD, SMCHD1, APPL1, SLC7A1, PSMC3, RB1, COPA, ARPC3, MPDU1, RGS19, C8orf33, PPCS, CBX5, P2RX1, RTN3, CYBC1, CIAO2B, CBX1, PA2G4, GOLT1B, CDT1, FBXO5, NLRC5, CBFB, TMX2, RAD50, SDCBP, YTHDF2, MATR3, PFKL, RPL18A, SNRPB2, RAB22A, SNRNP48, CREM, CD47, RBM23, RHOB, FPGS, TMSB4X, TTYH3, MYCBP2, SYAP1, TMEM242, GPSM2, RBM12B, SLC39A7, DGKD, ZNF92, IFT22, INSIG1, NAA10, NOC2L, EIF6, AUP1, SMC6, CLNS1A, ANXA2R, E2F7, NT5DC2, LSM10, LRRC58, DNAJC2, FASN, PPIA, MRPS34, CCDC85B, LAPTM4A, CRIP1, POLR2C, YIF1A, UFSP2, ORAI1, TMEM205, ATG12, PHPT1, TMEM109, RHOC, SAP18, SCO2, CEP55, GDI2, MRPL37, UBA3, LYPLA1, MTRF1L, CISD3, CHD7, RBM22, H2AC18, RPL7, TMEM123, DYNC1H1, SPRYD7, SMAD5, RPS3A, RPL22L1, NRM, RPS19, TAF9, NCOR1, STX1A, TIMM13, GDF15, SBF1, RRP36, SLC39A1, GON7, SNRPD3, STUB1, TSG101, PHGDH, SUMO1, MED27, RPS19BP1, ISOC2, SAT2, CCDC81, CIAO2A, FABP5, RAB13, ZPR1, CDCA5, WNK1, CDC50A, RTN4R, TXN, SERPINE1, HDHD5, MGME1, EDA2R, YY1, RNASEH2A, CCDC90B, LYN, PHIP, DPYSL2, NDUFS3, MCM5, PHLPP1, SFXN4, RFK, TOP2A, ATG3, RBL2, STAT3, CDK5RAP1, SRSF11, EAPP, HECTD1, CTBP2, UBL5, VIM, TMEM147, SAPCD2, CLTB, GTF2H3, CD82, DSE, EIF4H, CHTOP, EIF1B, MRPL14, TK1, SMC3, TOB1, BUB1, SDF4, CNPY2, TNIP2, DDX54, WASF2, AKR7A2, SGF29, LIMS1, LAMP5, EIF4EBP1, IGFBP7, ZNF561, CHEK2, TRAF2, FNBP1, PAXX, MOB1A, DPH3, CCDC167, PGK1, SAT1, POU2F2, PRKAR1A, SEPHS1, RNF7, NUDT22, ACTG1, CCNB1IP1, PHLDA3, LEO1, POLR2J, DIAPH1, RAB8A, CLEC11A, DCTN3, SPI1, MND1, FAU, SPCS3, HDDC3, RBM28, RASSF1, ACAT2, RSL1D1, PPP2CB, RWDD4, VPS35, CD320, CLK1, MRPL34, FRMD4B, ATP6AP1, COMTD1, TPGS1, JUP, EIF5A, CTCF, CHURC1, TIAL1, ARPC2, RPL37, IDH3G, TIMMDC1, LIMS2, SRGN, GPR137, TRIP6, SYPL1, FAS, CCDC107, SNRNP40, CALCOCO2, HMBS, NCF4, DIPK1B, ATP5PB, DOK3, MACROH2A1, TMBIM6, PGRMC1, FUNDC1, HSF1, RRM2, ERGIC1, KIFC1, GOLGA7, DHX29, HSD17B11, CSNK2A2, NFU1, POP7, SLC35A4, RPL38, IER5, MGAT4B, NEDD8, DNAJA2, ARRDC4, LMNB1, DKC1, MRPL28, DDX39A, WHR1, TSPO, CCDC88A, ANAPC10, IRGQ, SQLE, WDR18, PSMB8, RAB14, RPSA, TNFRSF9, TSFM, ROGDI, PPP1CC, RNPEP, TARS1, GADD45GIP1, SENP6, DAXX, CLTC, HNRNPU, NVL, GPX4, BRK1, NEURL1B, XRCC2, UBASH3B, CYB5R3, ACADVL, B2M, CDCA8, SACK1D, ERH, PDCD6, PXMP2, BAD, MRPL16, CHCHD2, POLR2G, GOLGA4, FIS1, NIPA2, CNIH4, GPM6B, UCHL3, CUL1, PINX1, NFKBID, PDIA4, PRELID1, RETSAT, TXNDC12, HNRNPC, UQCRQ, RSRC1, CCT7, APOBEC3G, ARID1A, ADK, SYNE2, SELENOT, RAB21, BLOC1S2, PLK2, TAF7, SNAPC5, H1-10, CLEC14A, CCDC34, SAMD1, PITPNB, MZB1, DCAF7, VAT1L, PLPBP, CD53, RACK1, USP15, CDC20, IL10RB, AASDHPPT, ERCC1, CYSRT1, RFC1, DYNC2I2, XAB2, HMGN3, PSMG2, PET100, TUBA1A, TMPO, ZNF511, BTG2, TMEM208, GYPC, ME2, CENPV, RPS18, PWP1, H2AC16, SLC25A1, LEF1, RPS27A, HMGCL, TACC3, THG1L, SEC63, SSBP1, HSPD1, NFYA, SYNGR1, C19orf53, MTDH, MKNK2, COPRS, MRPL36, SRPRA, SPEN, IDH3B, STX4, EMP3, GOLIM4, EIF5, NFYC, CEP43, LSM12, PRDX1, DYNLL1, KLHDC3, RPL23A, NCAPG, PLIN2, ARHGDIB, PROM1, UBE2D3, GNB1, PFDN2, VPS72, DCXR, GTF2I, CXXC5, NFKB2, SLC43A3, SH3BGRL, RCN2, CAPZB, PIF1, PPIL4, CNBP, ZMYM5, DAD1, CALM3, WDR3, CDCA7L, RB1CC1, MRM3, TBC1D14, VMP1, STARD4, SRP9, RTN4, EED, AK3, SAP30, CHD2, MAPK1IP1L, EHMT2, B3GNT2, H1-2, C15orf40, HNRNPH1, PUM1, NUP37, NKTR, SURF2, PRR11, CDCA3, TUBA1C, TSLIG3C, TIMP2, ADSL, ANXA4, PHF19, APPBP2, SMOX, ATP6AP2, TMEM11, TAF1D, NAE1, JUN, DDX10, RGS16, SEC13, MYADM, IL7R, MRPL32, MAZ, DNAJB1, ARMCX3, DYNLT1, LRPAP1, TMCO1, LYST, SMAP2, ENSA, HMGA1, PLK3, GTF2A2, ARID4A, RNF40, RPS12, NMT1, IKZF2, LDLR, RASAL3, UXT, ATP6V1F, REEP4, HEXB, RAB1A, CISD2, RNF114, ASH1L, ITGAE, TMEM223, MPST, ATP5F1A, NAA16, ZFP36L2, SRRT, FRG1, MRPS28, INCENP, DEAF1, RPS4X, NDRG1, PBX3, PITHD1, ITSN2, FXYD5, BBX, UGT3A2, ZC3HC1, HMGXB4, ORAI3, MBNL1, JMJD6, ZNRD2, XAF1, ARL8B, IPO7, NECAP2, PLXNB2, MAD2L2, DPCD, TMED3, IMPDH2, GNAQ, RAP2B, RANBP1, ATP2B1, BID, MT1F, INTS6, PNISR, MIDN, DLGAP5, NAA15, MRPL47, JARID2, SLU7, HAT1, SNRPC, MALSU1, UQCRB, GPT2, KPNB1, IRAK1, PARL, DLGAP4, EIF4G1, MCM3, OS9, DLST, RFNG, TOPORS, GOT1, CIT, ZNHIT3, MAX, PIK3AP1, GNG5, TXN2, NCOA4, H2AX, SLC25A39, TMEM14B, C11orf24, MORF4L1, TIMM17A, EIF4G2, MSH6, ISCA2, RDX, WDR74, ETNK1, GGNBP2, TUBB, EMC2, YIPF3, NUCLEOLIN, AAGAB, BTN2A1, ANKRD17, TCF25, STX5, KIAA0930, YWHAE, XRN2, RNF181, ZNF394, LUC7L, TIMM17B, HMGN2, DUSP10, ATP6V0E1, GABARAPL2, DCUN1D5, KIF2C, ISCU, MAP1LC3B, PHYH, RPUSD1, CLK4, G3BP1, BIN1, MIF, NDUFS6, SNRPA, ERG, BRMS1L, NOP16, PSMB7, NCAPG2, SGO2, PFDN1, PABPC1, RPS23, MRPL27, AFG3L2, PDRG1, HENMT1, RTRAF, MRPS22, CPSF6, TTF1, TECR, LRPPRC, KAZALD1, DDR1, SLC4A7, MYB, AKIRIN2, CASC3, ORMDL1, SLC25A4, GMPS, ZNF654, MLF2, LYAR, BOD1L1, TMEM263, GADD45A, MTHFD1, NME1, DDRGK1, PAFAH1B1, MAPRE1, SMDT1, GRAMD1A, PSPC1, RRS1, CPNE2, SQSTM1, ARPC4, PPP1R14A, ARF1, SF3A1, DDOST, PRMT5, COQ5, TUBB4B, MARCKSL1, CAPZA1, RPS28, TWF2, GPR108, PTGES3, TXNRD1, GMFG, IQGAP1, EIF4A1, PDLIM1, ASF1B, PIM1, MYL6, CPSF4, HSPH1, CCNI, ZBTB21, RAD23B, TMF1, DNM2, EIF3A, EBNA1BP2, CAPNS1, NEU1, RAB2A, AQP3, SERBP1, BCL2, PYCARD, PEX16, HNRNPA2B1, DESI2, POMZP3, SF3B2, TMEM106C, CORO1A, RAD21, REST, PEX39, DDX5, ABCE1, RAB10, COMMD6, VPS26A, ECHS1, COIL, BNIP1, RND1, CKS2, ZNF24, ZNF771, NOPCHAP1, SAC3D1, GTF3C6, LCP1, MRPL12, FYTTD1, GNAI2, YBX1, WEE1, EIF4A2, RNF25, DENND2B, CDC25B, IDH1, NCAPD3, NDUFA12, ZFP36, ZFP90, ODR4, SLC25A6, PSMD2, XRCC5, IGLL1, C1D, UCHL5, SPCS2, EIF2B2, HSPB1, ZC3H7A, DIS3, XPO1, CRYBG2, TRMU, CD9, ACTR2, NTPCR, ACOT7, THUMPD2, HIGD1A, PPP1R12A, NDUFA1, NFKBIZ, KIDINS220, MTIF2, CALU, ATIC, DGUOK, TRIM38, ARRB2, GSN, OSBPL8, P4HB, TIMM21, EIF3I, ETV7, THAP1, DUSP14, NOAZFP, RBBP8, PTP4A1, AKAP9, PTTG1IP, EDC3, MEF2C
